Paper: PMC2777450
Gene lists read by software from the paper's tables and supplementary files (Rummagene). Names were converted to human gene symbols, whatever the organism studied; row order is not kept.

Column: gkp740v3_nar-01424-h-2009-File005.xls-Sheet_1_-_Table_1-Short_name; gkp740v2_nar-01424-h-2009-File005.xls-Sheet_1_-_Table_1-Short_name
Caption: [Supplementary Data]
Genes (5): AGRN, ASPSCR1, GRINA, KIT, SPIN1
